Source: Rummagene, which extracts columns of genes from supplementary tables. Genes are given as human symbols even where the study used another organism, and not in the table's order.

Genes (34): GDI1, PDK3, NCAM2, SLC5A3, FTSJ1, WDR44, AP5S1, SGSM1, MSL3, RBBP7, RBM11, BCAS4, MBTPS2, SIRPA, DOK5, AVP, TMEM143, ASMT, SHANK3, SLC12A5, DKC1, ZNF714, SMIM10L2B, TMEM191C, EIF2S3, RBBP9, SYNGR4, YIPF2, UBOX5, IL17RA, TIMM8A, MOV10L1, C19orf73, CCDC157
Column: elife-70779-fig8-data2.xlsx-Raw_enrichment_results-Unnamed_2681
Caption: of the adjusted p-value of each term. See also Figure 8—source data 1 and **Figure 8—source data 2**  Enrichment results of the genes in the consensus module (colored ‘turquoise’)

Genes (34): ARMCX1, PPFIA3, ZNF493, TAB3, CDH22, PANK2, FASTKD5, RNF215, SEC23B, ADNP, PDK3, PANX2, REPS2, MPP1, DOP1B, TMEM121B, CBLN4, PTCHD1, GRIN2D, GRK3, APP, NLGN4X, TIMM29, ZCCHC12, UBE2L3, UBOX5, UBL4A, FRMPD4, PDYN, NRIP1, PLCXD1, SMIM10L2A, PORCN, SYNGR4
Column: elife-70779-fig8-data2.xlsx-Raw_enrichment_results-Unnamed_2682
Caption: of the adjusted p-value of each term. See also Figure 8—source data 1 and **Figure 8—source data 2**  Enrichment results of the genes in the consensus module (colored ‘turquoise’)

Genes (33): ADAMTS5, CHAF1B, SLC9A6, SEC14L4, STS, DENND6B, STK35, LZTS3, RNF24, EBP, TP53RK, PGRMC1, FASTKD5, NHS, AURKA, PRPS2, PEX26, MOCS3, LANCL3, GRIN2D, CYTH2, BEX5, G6PD, SLC17A7, ASMTL, USP25, YPEL1, SEZ6L, SMARCA4, ACOT9, BRCC3, SLC24A3, ZNF208
Column: elife-70779-fig8-data2.xlsx-Raw_enrichment_results-Unnamed_2683
Caption: of the adjusted p-value of each term. See also Figure 8—source data 1 and **Figure 8—source data 2**  Enrichment results of the genes in the consensus module (colored ‘turquoise’)

Genes (33): TMSB15A, ADRA1D, SEC14L6, KCNG1, CHODL, ASPHD2, IKBKG, DDRGK1, NKRF, MAPK1, ZNF91, RAI2, XK, CSTF1, RAB39B, SPC24, LMTK3, SULF2, SHROOM2, SCAF1, FGF13, ASMT, EIF2S3, TBC1D25, SBF1, TMC2, SIM2, TRAPPC2, KCNJ14, TUBA8, LZTS3, HEMK2, NAA20
Column: elife-70779-fig8-data2.xlsx-Raw_enrichment_results-Unnamed_2684
Caption: of the adjusted p-value of each term. See also Figure 8—source data 1 and **Figure 8—source data 2**  Enrichment results of the genes in the consensus module (colored ‘turquoise’)

Genes (35): SCML2, GRIK1, PDK3, DKC1, DDRGK1, SEPTIN6, WDR13, FAM209B, NOP56, CYTH2, MAPK8IP2, PRNP, TMLHE, LDOC1, DNAAF9, SULT2B1, ATP9A, ARMCX5, HLCS, PPM1F, RWDD2B, ZNF675, RAB3D, TSPAN7, DYNLT3, SLC35E4, HPS4, APP, STS, TMEM191B, CRNKL1, PRMT1, GLRA2, CLCN4, KCNB1
Column: elife-70779-fig8-data2.xlsx-Raw_enrichment_results-Unnamed_2685
Caption: of the adjusted p-value of each term. See also Figure 8—source data 1 and **Figure 8—source data 2**  Enrichment results of the genes in the consensus module (colored ‘turquoise’)

Genes (35): DNAAF9, CCT8, GPRASP1, ZFP64, MAGEC3, UPF3B, SHROOM2, PTGIS, ATRN, HCCS, ZNF681, OSBP2, ADAMTS5, TSPAN7, PTPRA, TIAM1, RAE1, LANCL3, CDKL5, ATP6AP2, ZNF280B, MPP1, LMTK3, SPHK2, MN1, SHANK3, CFAP61, SPRY3, DGCR6, PLPPR2, SLC23A2, CLTRN, DYRK1A, AP2A1, PCSK1N
Column: elife-70779-fig8-data2.xlsx-Raw_enrichment_results-Unnamed_2686
Caption: of the adjusted p-value of each term. See also Figure 8—source data 1 and **Figure 8—source data 2**  Enrichment results of the genes in the consensus module (colored ‘turquoise’)

Genes (35): HCCS, GNRH2, SH3KBP1, INPP5J, MSL3, ZFY, B4GALT5, RNF113A, GRIK1, HEMK2, HUNK, CDS2, GPRASP2, INSM1, ACR, ATP6AP2, XK, SLITRK4, AP1S2, ATF5, CYP24A1, DGCR2, ELAVL3, ATRN, ZNF726, DBP, PITPNB, SULT2B1, BRCC3, RSPH14, PMEPA1, B3GALT5, CASK, ADISSP, SLC35A2
Column: elife-70779-fig8-data2.xlsx-Raw_enrichment_results-Unnamed_2687
Caption: of the adjusted p-value of each term. See also Figure 8—source data 1 and **Figure 8—source data 2**  Enrichment results of the genes in the consensus module (colored ‘turquoise’)

Genes (34): SPHK2, MSL3, AFF2, SYAP1, NAPB, AVP, MAP7D2, ZNF653, RAB22A, ZNF473, CHGB, DOK5, DYNLT3, CLTCL1, PIM2, XBP1, FRMPD4, RWDD2B, RAB39B, ADISSP, SLC9A7, MIS18A, CASK, GNAZ, IGSF5, DRG1, RHOXF1, CDC25B, BEX1, PLCXD1, SPATA2, TIAM1, CA11, VSTM2B
Column: elife-70779-fig8-data2.xlsx-Raw_enrichment_results-Unnamed_2688
Caption: of the adjusted p-value of each term. See also Figure 8—source data 1 and **Figure 8—source data 2**  Enrichment results of the genes in the consensus module (colored ‘turquoise’)

Genes (35): PRPS2, FUT1, TSPAN7, FRMPD4, TMLHE, BCR, OTUD5, HUNK, SYNDIG1, TMEM255A, TRMT6, DDX3Y, PRDM15, DBP, EIF4ENIF1, EIF1AX, KCNC3, URB1, ECSIT, BCAS4, CBLN4, RBBP7, CDK16, C19orf12, SEPTIN5, VAPB, IDS, AP5S1, KRABD4, CCT8, TCEAL1, ASMTL, UBOX5, CDC25B, KREMEN1
Column: elife-70779-fig8-data2.xlsx-Raw_enrichment_results-Unnamed_2689
Caption: of the adjusted p-value of each term. See also Figure 8—source data 1 and **Figure 8—source data 2**  Enrichment results of the genes in the consensus module (colored ‘turquoise’)

Genes (34): TMEM185A, FASTKD5, RPS6KA3, PANK2, TULP2, REPS2, SYNJ1, GNB1L, SPRY3, GARIN5A, AURKA, BMP2, KCND1, TRAPPC2, SLC9A7, CA11, USP11, MIS18A, CCNE1, PRPS2, AP5S1, C1GALT1C1, ADNP, RASL10A, ARSL, APMAP, ZNF441, GRIK1, ATP6AP2, DRICH1, GNAS, TFF3, PISD, UTY
Column: elife-70779-fig8-data2.xlsx-Raw_enrichment_results-Unnamed_2690
Caption: of the adjusted p-value of each term. See also Figure 8—source data 1 and **Figure 8—source data 2**  Enrichment results of the genes in the consensus module (colored ‘turquoise’)

Genes (35): LZTS3, PRR14L, ZFY, URB1, CASK, FUT1, CNKSR2, RTL10, IFNAR1, RAB9B, STS, TIAM1, CD99L2, NHS, TMX4, PANK2, GLRA2, VPREB3, ASPDH, DHDH, ZNF41, SLC37A1, AP1S2, EDN3, ZNF69, MOCS3, CSTF1, TSHZ3, RNF24, ENTPD6, TMSB4Y, GRIPAP1, AP1B1, CDK16, GRIA3
Column: elife-70779-fig8-data2.xlsx-Raw_enrichment_results-Unnamed_2691
Caption: of the adjusted p-value of each term. See also Figure 8—source data 1 and **Figure 8—source data 2**  Enrichment results of the genes in the consensus module (colored ‘turquoise’)

Genes (33): ZNF878, GABRQ, SYAP1, ANKRD27, LRRC4B, KCNG1, ZCCHC18, DNAJC28, KRABD4, SYN1, SHROOM2, LHB, NEFH, SYNJ1, HUNK, ADRA1D, RNF24, PLCB1, SLC2A11, KLHL34, PKNOX1, ARVCF, TULP2, LSM14B, YWHAH, USP11, PYGB, XIAP, SCML2, CLTRN, TFE3, DDRGK1, RAE1
Column: elife-70779-fig8-data2.xlsx-Raw_enrichment_results-Unnamed_2692
Caption: of the adjusted p-value of each term. See also Figure 8—source data 1 and **Figure 8—source data 2**  Enrichment results of the genes in the consensus module (colored ‘turquoise’)

Genes (34): PMEPA1, TANGO2, THOC5, ADRA1D, TDRD12, CDKL5, ZNF41, SS18L1, NSDHL, MIS18A, AP1S2, SLC9A7, GINS1, ATP9A, RBBP7, IFNAR1, CABIN1, MBTPS2, LIN7B, PRNP, MSL3, RADX, ELK1, DNAAF9, GART, DCAF12L2, ZNF563, PLCB4, DHDH, CCDC120, SYT3, U2AF1, RFPL2, USP9Y
Column: elife-70779-fig8-data2.xlsx-Raw_enrichment_results-Unnamed_2693
Caption: of the adjusted p-value of each term. See also Figure 8—source data 1 and **Figure 8—source data 2**  Enrichment results of the genes in the consensus module (colored ‘turquoise’)

Genes (34): HRH3, LAMP5, DDX3Y, LHB, SLC5A3, ADORA2A, CDK16, RS1, PDXK, RNF128, DHPS, WDR45, FTSJ1, FRMPD4, SYN1, URB1, ZFP64, ATRN, PTCHD1, FAAP24, SYAP1, CCDC188, NIPSNAP1, DNAJC28, PNMA3, SYN3, PRNP, SMARCA1, SHANK1, SLC23A2, RAB22A, NANP, C19orf73, REPS2
Column: elife-70779-fig8-data2.xlsx-Raw_enrichment_results-Unnamed_2694
Caption: of the adjusted p-value of each term. See also Figure 8—source data 1 and **Figure 8—source data 2**  Enrichment results of the genes in the consensus module (colored ‘turquoise’)

Genes (34): UPB1, LARGE1, ADISSP, GATD3, SYNJ1, MAGIX, ACOT9, PNMA6A, FBXW9, CDS2, RTN4R, CABLES2, KCNE2, SLC23A2, USP11, GPATCH1, CYP24A1, LIN7B, GART, NHS, OCRL, VAPB, PORCN, PPFIA3, PRPS2, TBC1D8B, NF2, MCTS2, PAK5, UTY, PPEF1, KLK5, ELK1, RBBP7
Column: elife-70779-fig8-data2.xlsx-Raw_enrichment_results-Unnamed_2695
Caption: of the adjusted p-value of each term. See also Figure 8—source data 1 and **Figure 8—source data 2**  Enrichment results of the genes in the consensus module (colored ‘turquoise’)

Genes (34): UTP14A, KLK7, TOM1, ZNF41, WDR88, SYP, XKR7, SLC5A3, TRAPPC2, CDS2, ZNF630, TMSB4Y, EIF2S3, DOK5, REPS2, TSC22D3, ANKEF1, SLC17A7, SGSM1, CABP7, CDC25B, DOP1B, IFNAR1, RAI2, TNPO2, C19orf73, PNMA6F, PDHA1, EBP, ZNF74, CHGB, GNAS, AIRE, GID8
Column: elife-70779-fig8-data2.xlsx-Raw_enrichment_results-Unnamed_2696
Caption: of the adjusted p-value of each term. See also Figure 8—source data 1 and **Figure 8—source data 2**  Enrichment results of the genes in the consensus module (colored ‘turquoise’)

Genes (34): TBC1D25, TRMT6, SCARF2, SH3KBP1, KCNE2, CFAP410, NLGN4Y, SCML2, PPP1R3F, CBLN4, CHGB, AP1S2, CHRNA4, LRP3, DNAJC28, TM9SF4, PPFIA3, SNAP25, CCDC157, SLC25A14, ACSL4, NHS, SYN1, PDK3, AP5S1, RASD2, EDN3, GRK3, RTBDN, FTSJ1, SCAF1, ZFP92, CHAF1B, KLK10
Column: elife-70779-fig8-data2.xlsx-Raw_enrichment_results-Unnamed_2697
Caption: of the adjusted p-value of each term. See also Figure 8—source data 1 and **Figure 8—source data 2**  Enrichment results of the genes in the consensus module (colored ‘turquoise’)

Genes (34): ISM1, CDKL5, TRMT6, SEZ6L, MAST1, MAP7D2, AURKA, KIF3B, GART, LSM14B, WDR13, TRPM2, RNF215, ARHGAP36, BMP2, TRPC5, PANK2, SIM2, ELK1, IGLON5, LANCL3, USP27X, FOXRED2, PORCN, KDM5D, SLC17A7, PRMT1, KLHL22, KCNQ2, RAI2, GPI, CHAF1B, SYAP1, ATP2B3
Column: elife-70779-fig8-data2.xlsx-Raw_enrichment_results-Unnamed_2698
Caption: of the adjusted p-value of each term. See also Figure 8—source data 1 and **Figure 8—source data 2**  Enrichment results of the genes in the consensus module (colored ‘turquoise’)

Genes (33): SUMO3, PDHA1, TASP1, CSTF1, SCML2, C20orf203, VSIG10L, EBP, EIF1AX, PCSK1N, SLC5A3, RNF24, CPT1C, CACNG2, SS18L1, RBBP7, EEF1A2, FARSA, FTSJ1, SIM2, HTR2C, HLCS, XK, ASPHD2, PNCK, TMX4, STK26, SCAF1, BMP2, PI4KA, SEC14L4, CLCN5, PDCD2L
Column: elife-70779-fig8-data2.xlsx-Raw_enrichment_results-Unnamed_2699
Caption: of the adjusted p-value of each term. See also Figure 8—source data 1 and **Figure 8—source data 2**  Enrichment results of the genes in the consensus module (colored ‘turquoise’)

Genes (33): PVALB, CDKL5, ADRA1D, FAM209B, PLCB1, DYNLT3, TMX4, SH3KBP1, ZNF181, PORCN, DYRK1A, CALR, REPS2, HRH3, NDUFAF5, SLX9, PDZD4, HLCS, HAS1, TBC1D25, HS6ST2, DNMT3B, HPS4, NUDT10, SNAP29, KLHL13, SLC35E4, PRMT1, STMN3, SLC35A2, RPS6KA3, KCNE2, AP2A1
Column: elife-70779-fig8-data2.xlsx-Raw_enrichment_results-Unnamed_2700
Caption: of the adjusted p-value of each term. See also Figure 8—source data 1 and **Figure 8—source data 2**  Enrichment results of the genes in the consensus module (colored ‘turquoise’)

Genes (33): WDR13, ZNF649, GPC3, RAE1, MN1, OSBP2, KCTD17, ZNF30, CHAF1B, PLCB1, PLCB4, NUDT11, DYRK1A, ADARB1, WDR44, NHS, ATF5, KCNJ6, DNAJC5, PRNP, EBP, CNKSR2, NECAB3, CABLES2, PDHA1, PIM2, TSPAN7, L1CAM, P2RX6, MAP7D2, MACROD2, CPT1C, RAD23A
Column: elife-70779-fig8-data2.xlsx-Raw_enrichment_results-Unnamed_2701
Caption: of the adjusted p-value of each term. See also Figure 8—source data 1 and **Figure 8—source data 2**  Enrichment results of the genes in the consensus module (colored ‘turquoise’)

Genes (33): TBC1D25, NACC1, SLC23A2, B3GALT5, GSPT2, FXYD7, TMPRSS6, MAP1LC3A, INPP5J, SH3KBP1, ZNF473, HPRT1, ZCCHC12, PCSK1N, EIF1AX, PLCB4, KCNJ6, AP2A1, MBTPS2, ZNF512B, FLRT3, ZNF615, OTUD5, PCBP3, GID8, PMEPA1, SLC7A4, ATP6AP2, LAMP5, DNASE1L1, SIM2, PITPNB, RAI2
Column: elife-70779-fig8-data2.xlsx-Raw_enrichment_results-Unnamed_2702
Caption: of the adjusted p-value of each term. See also Figure 8—source data 1 and **Figure 8—source data 2**  Enrichment results of the genes in the consensus module (colored ‘turquoise’)

Genes (32): CASK, DMKN, KCNC3, PCSK2, HLCS, ZNF610, ATF5, IER2, DRG1, CDS2, SSTR3, SLC35A2, LAMP5, KCND1, PCP4, RAB22A, PTCHD1, COL6A1, CHRNA4, PGRMC1, RPS6KA3, TMEM191C, SCML2, GGT7, SAMD10, XBP1, WDR13, CNKSR2, ATP6AP1, PAK5, MAGED1, SMIM10L2A
Column: elife-70779-fig8-data2.xlsx-Raw_enrichment_results-Unnamed_2703
Caption: of the adjusted p-value of each term. See also Figure 8—source data 1 and **Figure 8—source data 2**  Enrichment results of the genes in the consensus module (colored ‘turquoise’)

Genes (32): PAK5, ACOT9, KLHL34, MAGED4B, GSS, PRDM15, CNKSR2, GDI1, ELFN2, UPK1A, EIF4ENIF1, KRABD4, PCSK1N, ZNF528, TFE3, FTCD, ANKEF1, PIM2, VAPB, CDKL5, BFSP1, CACNA1A, KREMEN1, SLC9A6, CHGB, UBE2L3, GARIN5A, NKRF, ZNF473, TCEA2, DYRK1A, KCNQ2
Column: elife-70779-fig8-data2.xlsx-Raw_enrichment_results-Unnamed_2704
Caption: of the adjusted p-value of each term. See also Figure 8—source data 1 and **Figure 8—source data 2**  Enrichment results of the genes in the consensus module (colored ‘turquoise’)

Genes (32): TFF3, PISD, EIF2S3, PPEF1, OTUD5, FAM156A, YPEL1, EEF1A2, ASPDH, ANKEF1, SLC35A2, SNAP25, MMP24OS, KLHL34, KCNJ6, RASL10A, GNAS, OPRL1, PROSER3, KAT14, FGF13, PDXP, SLC9A7, ZNF534, ZSWIM4, CCDC120, BMP2, SPATC1L, SEPTIN6, KCNC3, MBTPS2, UBL4A
Column: elife-70779-fig8-data2.xlsx-Raw_enrichment_results-Unnamed_2705
Caption: of the adjusted p-value of each term. See also Figure 8—source data 1 and **Figure 8—source data 2**  Enrichment results of the genes in the consensus module (colored ‘turquoise’)

Genes (32): MMP24, EDN3, SNAP25, PTCHD1, LOC102724200, AP1B1, PIM2, PCP4, ISM1, UPF3B, G6PD, PDHA1, NPHS1, GPR173, PDK3, POLR3F, WDR45, MAPK1, KCND1, PCNT, STMN3, ZNF28, LRRC4B, SMPX, TMX4, LDOC1, PALM3, GARIN5A, DEPDC5, CDK16, GCAT, SLC37A1
Column: elife-70779-fig8-data2.xlsx-Raw_enrichment_results-Unnamed_2706
Caption: of the adjusted p-value of each term. See also Figure 8—source data 1 and **Figure 8—source data 2**  Enrichment results of the genes in the consensus module (colored ‘turquoise’)

Genes (32): SH3KBP1, ZNF468, PPM1F, PRDM15, MAGEC3, KIRREL2, SEC23B, LOC102724594, RNF113A, ACOT9, MAGIX, NEFH, DNAJC5, PLCB1, TASP1, UQCC1, PRKACA, WDR4, YWHAH, IKBKG, TAB3, ASPDH, USP11, IL17RA, LSM14B, GRIPAP1, OTUD5, ISM1, SYT3, GALR3, TSPYL2, MBTPS2
Column: elife-70779-fig8-data2.xlsx-Raw_enrichment_results-Unnamed_2707
Caption: of the adjusted p-value of each term. See also Figure 8—source data 1 and **Figure 8—source data 2**  Enrichment results of the genes in the consensus module (colored ‘turquoise’)

Genes (32): PTCHD1, ZNF845, ZNF280B, PKNOX1, TMEM255A, TFE3, FGD1, TASP1, DKC1, LRFN3, TMEM121B, ANKRD54, PLCB4, NDUFAF5, NIPSNAP1, SPAG4, ZNF41, SS18L1, SLC24A3, LRRC4B, ADGRL1, XK, MAP7D2, SYP, SHANK1, RBM11, TFF3, ZNF512B, RFPL2, EIF2S3, KCND1, SLITRK4
Column: elife-70779-fig8-data2.xlsx-Raw_enrichment_results-Unnamed_2708
Caption: of the adjusted p-value of each term. See also Figure 8—source data 1 and **Figure 8—source data 2**  Enrichment results of the genes in the consensus module (colored ‘turquoise’)

Genes (32): RBM12, CACNA1F, SLC1A6, KLK5, U2AF1, MACROD2, DYNLT3, SAMD10, C1GALT1C1, ACOT9, HRH3, NF2, NDUFAF5, PEX26, EIF1AX, SLC37A1, EIF3L, CCDC120, GNAZ, MAGED2, LAMP5, AFF2, SYT3, SYNE4, GRIPAP1, PDK3, NRIP1, MPP1, SYN1, NAA20, ZNF331, SYN3
Column: elife-70779-fig8-data2.xlsx-Raw_enrichment_results-Unnamed_2709
Caption: of the adjusted p-value of each term. See also Figure 8—source data 1 and **Figure 8—source data 2**  Enrichment results of the genes in the consensus module (colored ‘turquoise’)

Genes (32): ALKBH6, PPP1R3F, PCSK2, MAGEH1, RRP1B, TUBA8, CFAP61, TFE3, PRKCG, BCR, SHANK1, WDR4, LARGE1, SYTL5, CNKSR2, PAK5, PHF20, TCEA2, MACROD2, WDR45, USP25, CABP7, GRIA3, AKAP8, KLK7, ELK1, EIF2S3, BRCC3, CABLES2, TMEM185A, LANCL3, SLC16A8
Column: elife-70779-fig8-data2.xlsx-Raw_enrichment_results-Unnamed_2710
Caption: of the adjusted p-value of each term. See also Figure 8—source data 1 and **Figure 8—source data 2**  Enrichment results of the genes in the consensus module (colored ‘turquoise’)

Genes (32): BAIAP2L2, MAGIX, CLIP3, GID8, OPRL1, HSFX1, TOM1, USP27X, ZNF630, EPB41L1, KLK5, CCDC157, PCSK2, DRICH1, RAB39B, PDK3, ANKEF1, XIAP, INSM1, ATP6AP2, TMEM191B, WIZ, USP51, XK, BFSP1, KLHL34, CACNG7, CCDC120, PDXK, PKNOX1, KLK10, CHODL
Column: elife-70779-fig8-data2.xlsx-Raw_enrichment_results-Unnamed_2711
Caption: of the adjusted p-value of each term. See also Figure 8—source data 1 and **Figure 8—source data 2**  Enrichment results of the genes in the consensus module (colored ‘turquoise’)

Genes (32): TAB3, SPIN3, RASD2, SNAP25, MBTPS2, NUDT10, CACNG8, DGCR6, POLR3F, FTSJ1, U2AF1, TMEM184B, CHRNA4, DCAF12L2, CASK, DYNLT3, GATD3, VPREB3, ZNF529, DLGAP4, LOC102724594, RNF215, WDR45, MAMLD1, IGLON5, KLK7, NCAM2, TMLHE, NAPB, AP1M1, BFSP1, SYP
Column: elife-70779-fig8-data2.xlsx-Raw_enrichment_results-Unnamed_2712
Caption: of the adjusted p-value of each term. See also Figure 8—source data 1 and **Figure 8—source data 2**  Enrichment results of the genes in the consensus module (colored ‘turquoise’)

Genes (32): AIRE, RBBP9, KRABD4, LANCL3, KCNJ4, MAGIX, EPS15L1, SPIN2B, KCNQ2, CD99L2, DGCR2, VSIG10L, ZNF382, SPRY3, SEC14L4, APP, RRP1B, PPP1R3F, PORCN, RBFOX2, SLC2A11, PTCHD1, RBM11, KAT14, TSPAN7, SMARCA1, MBOAT7, ISM1, KLK10, NUDT11, SYNDIG1, NDRG3
Column: elife-70779-fig8-data2.xlsx-Raw_enrichment_results-Unnamed_2713
Caption: of the adjusted p-value of each term. See also Figure 8—source data 1 and **Figure 8—source data 2**  Enrichment results of the genes in the consensus module (colored ‘turquoise’)

Genes (32): PDXK, ZNF567, SLC9A7, JOSD1, SLC35E1, CFAP410, EEF1A2, POLR3F, SEC23B, CABIN1, USP27X, TASP1, APMAP, SYP, NRIP1, DYNLT3, CLTCL1, ACOT9, LILRB5, IGLON5, OCRL, ATP6AP2, SEC14L6, ADAMTS5, ZXDB, EBP, GSPT2, GABRQ, ZFY, HAS1, DSN1, FOXRED2
Column: elife-70779-fig8-data2.xlsx-Raw_enrichment_results-Unnamed_2714
Caption: of the adjusted p-value of each term. See also Figure 8—source data 1 and **Figure 8—source data 2**  Enrichment results of the genes in the consensus module (colored ‘turquoise’)

Genes (31): GATD3, EIF2S3, MAGED1, ZNF649, ENTPD6, MED26, DNAL4, PNMA3, UTP14A, TBC1D25, SLC35E4, NDUFAF5, LENG9, USP25, HEMK2, ARHGEF9, RBBP9, CDK16, SEPTIN5, SLC24A3, CACNA1F, SYTL5, CASK, ADORA2A, CLCN5, TRPM2, SRC, VSIG10L, STMN3, CACNG2, ZNF829
Column: elife-70779-fig8-data2.xlsx-Raw_enrichment_results-Unnamed_2715
Caption: of the adjusted p-value of each term. See also Figure 8—source data 1 and **Figure 8—source data 2**  Enrichment results of the genes in the consensus module (colored ‘turquoise’)

Genes (32): MACROD2, TSPAN7, PYGB, GNB1L, NUDT10, SLC25A14, PNMA6A, SEC23B, AMER1, SUMO3, TMEM38A, NPTXR, UPB1, RWDD2B, HAS1, BLCAP, OSBP2, USP11, NLRP2, AIRE, WDR13, PVALB, PDK3, DNAJC5, ZNF615, CHODL, PPP1R3F, NAA20, DDX3Y, KRABD4, MAGED4B, ZNF875
Column: elife-70779-fig8-data2.xlsx-Raw_enrichment_results-Unnamed_2716
Caption: of the adjusted p-value of each term. See also Figure 8—source data 1 and **Figure 8—source data 2**  Enrichment results of the genes in the consensus module (colored ‘turquoise’)

Genes (32): CFAP61, DRG1, ATP6AP2, SLC24A3, PNMA6F, ZNF569, NCAM2, NUDT11, TAB3, CCT8, GINS1, SGSM1, PCSK1N, FAM156A, SLC9A7, KCTD17, CBX6, USP27X, SIN3B, NNAT, ZNF649, TMSB4Y, FLRT3, ZNF41, ARHGAP36, RTL10, CFAP410, GP6, ASB12, ZNF512B, SLX9, PPP2R1A
Column: elife-70779-fig8-data2.xlsx-Raw_enrichment_results-Unnamed_2717
Caption: of the adjusted p-value of each term. See also Figure 8—source data 1 and **Figure 8—source data 2**  Enrichment results of the genes in the consensus module (colored ‘turquoise’)

Genes (32): CDK16, GSPT2, CBX7, SLC35A2, NAA20, CLCN5, OCEL1, LANCL3, GRIK1, TSPYL2, ZC4H2, NANP, STK26, ARVCF, CASK, INSM1, RDH13, EIF4ENIF1, ZNF615, VSTM2L, APP, ADARB1, SYN1, SAMD10, TMPRSS6, GRK3, ZNF570, PCSK2, TRPM2, ZNF610, KDM5D, ATP2B3
Column: elife-70779-fig8-data2.xlsx-Raw_enrichment_results-Unnamed_2718
Caption: of the adjusted p-value of each term. See also Figure 8—source data 1 and **Figure 8—source data 2**  Enrichment results of the genes in the consensus module (colored ‘turquoise’)

Genes (31): SLC9A7, ELK1, MAGED4B, PIM2, SYNGR1, USP11, TPX2, PCBP3, TIAM1, TANGO2, HS6ST2, TCEA2, XK, ADAMTS5, SSTR3, SEZ6L, ZNF793, BABAM1, NUDT10, PNCK, PPP2R1A, SUMO3, BFSP1, NAPB, PJA1, EPS8L1, TTI1, ZNF528, CFAP61, IQSEC2, PISD
Column: elife-70779-fig8-data2.xlsx-Raw_enrichment_results-Unnamed_2719
Caption: of the adjusted p-value of each term. See also Figure 8—source data 1 and **Figure 8—source data 2**  Enrichment results of the genes in the consensus module (colored ‘turquoise’)

Genes (31): INSM1, NALF2, ZNF540, PDZD4, SYNDIG1, ABHD8, CCDC188, OTUD5, HUNK, COL6A1, GPC3, PRR14L, SLX9, NUDT11, ZNF630, OPRL1, ASPHD2, ZNF41, ZNF534, ZNF610, PPP1R12C, WNK3, CDK16, POLR3F, HEMK2, ELFN2, SLC32A1, XKR7, FAM156A, MGAT3, DYNLT3
Column: elife-70779-fig8-data2.xlsx-Raw_enrichment_results-Unnamed_2720
Caption: of the adjusted p-value of each term. See also Figure 8—source data 1 and **Figure 8—source data 2**  Enrichment results of the genes in the consensus module (colored ‘turquoise’)

Genes (31): RWDD2B, PDXP, FGD1, RBBP9, APMAP, FTCD, SPATC1L, GRIPAP1, ACTR5, DEPDC5, TM9SF4, ZNF528, L1CAM, NAPB, GSPT2, DDA1, ZNF28, MIS18A, HPS4, SYN1, ADARB1, LOC102724200, USP11, TSPAN7, TSPYL2, HPRT1, RTN4R, FTSJ1, MIEF1, SYT5, DLG3
Column: elife-70779-fig8-data2.xlsx-Raw_enrichment_results-Unnamed_2721
Caption: of the adjusted p-value of each term. See also Figure 8—source data 1 and **Figure 8—source data 2**  Enrichment results of the genes in the consensus module (colored ‘turquoise’)

Genes (30): PPP6R1, PCNT, YWHAH, GCAT, KIF3B, LOC102724594, SIPA1L3, MAGED1, ATP6AP2, PCBP3, CCT8, SYN1, PABIR2, ENTPD6, ZNF74, TFE3, GTPBP3, URB1, PORCN, ELK1, CACNA1I, PPP1R16B, IQSEC2, MN1, MAGED2, SYNDIG1, ZMYM3, DNASE1L1, SEC23B, ZNF468
Column: elife-70779-fig8-data2.xlsx-Raw_enrichment_results-Unnamed_2722
Caption: of the adjusted p-value of each term. See also Figure 8—source data 1 and **Figure 8—source data 2**  Enrichment results of the genes in the consensus module (colored ‘turquoise’)

Genes (30): COL6A1, RTL8B, ZNF630, PORCN, CASK, CCDC120, RFPL2, DNMT3B, ZNF845, GALR3, APMAP, PYGB, FGD1, TCP10L, SCARF2, ATP6AP1, TBC1D25, GRIK1, PITPNB, SACK1D, SLC24A3, ADSL, IL17RA, UNC13A, NONO, DPF1, MAGEH1, MAGED4B, BRSK1, RBM11
Column: elife-70779-fig8-data2.xlsx-Raw_enrichment_results-Unnamed_2723
Caption: of the adjusted p-value of each term. See also Figure 8—source data 1 and **Figure 8—source data 2**  Enrichment results of the genes in the consensus module (colored ‘turquoise’)

Genes (30): FAM156A, SYNJ1, RTL8C, NAA20, GINS1, FTSJ1, XBP1, GDI1, ENTPD6, FTCD, TMEM121B, WDR13, NRIP1, MCHR1, EBP, MAP1S, ZNF331, USP51, MAGED2, SLC9A7, TIAM1, WDR45, SPINT2, ANKRD54, IL11, NHSL2, KLHL22, SYN3, NECAB3, TOP1
Column: elife-70779-fig8-data2.xlsx-Raw_enrichment_results-Unnamed_2724
Caption: of the adjusted p-value of each term. See also Figure 8—source data 1 and **Figure 8—source data 2**  Enrichment results of the genes in the consensus module (colored ‘turquoise’)

Genes (30): PI4KA, PCSK1N, CDK16, CATSPERG, MAP1LC3A, UBE2S, PORCN, MAGIX, IFNAR1, UBQLN2, KREMEN1, TBC1D25, CFAP61, UBL4A, SPATC1L, HUNK, SMIM10L2B, PYGB, EIF3L, TRO, NANP, GPR173, SLC25A17, INSL3, TOM1, USP25, PTPRT, RTL5, MYADM, PEX26
Column: elife-70779-fig8-data2.xlsx-Raw_enrichment_results-Unnamed_2725
Caption: of the adjusted p-value of each term. See also Figure 8—source data 1 and **Figure 8—source data 2**  Enrichment results of the genes in the consensus module (colored ‘turquoise’)

Genes (30): SYP, GGT7, ZNF628, SRSF6, CHODL, MAGEH1, TSPYL2, ZNF41, TUBA8, PRKCG, TBC1D25, ZXDB, KCNN1, GGN, G6PD, BAIAP2L2, RASD2, ST13, SLC35A2, SERPIND1, SMIM10L2A, MCTS2, INSM1, RASL10A, MIS18A, CITED1, WDR13, PCNT, GINS1, DNAJC28
Column: elife-70779-fig8-data2.xlsx-Raw_enrichment_results-Unnamed_2726
Caption: of the adjusted p-value of each term. See also Figure 8—source data 1 and **Figure 8—source data 2**  Enrichment results of the genes in the consensus module (colored ‘turquoise’)

Genes (30): PABPC1L2B, IKBKG, URB1, CACNG7, AP1B1, NANP, GART, NAPB, GSS, TMEM191B, MAST3, TPX2, SYN1, CACNA1F, SNAP29, PIM2, ARHGEF9, DNAJB7, USP51, CCDC106, PCSK1N, KCNJ4, WDR13, L3MBTL1, FGF13, NCAM2, IL17RA, SPRED3, RBFOX2, FGD1
Column: elife-70779-fig8-data2.xlsx-Raw_enrichment_results-Unnamed_2727
Caption: of the adjusted p-value of each term. See also Figure 8—source data 1 and **Figure 8—source data 2**  Enrichment results of the genes in the consensus module (colored ‘turquoise’)

Genes (30): TOX2, PIK3R2, DKC1, APP, EPN1, ELK1, DGCR6, UBQLN2, PABPC1L2A, TCP10L, MMP24OS, TMEM121B, SLC35A2, SLC5A3, RYR1, MAGEH1, LDOC1, FOXRED2, XKR7, JOSD1, AMER1, NEFH, CACNG8, P2RX6, OTUD5, L3MBTL2, MCTS2, PPP1R3F, PCSK1N, SYNDIG1
Column: elife-70779-fig8-data2.xlsx-Raw_enrichment_results-Unnamed_2728
Caption: of the adjusted p-value of each term. See also Figure 8—source data 1 and **Figure 8—source data 2**  Enrichment results of the genes in the consensus module (colored ‘turquoise’)

Genes (30): SLC7A4, RANGAP1, CAPN12, ZNF630, KCND1, MPP1, AFF2, SYNJ1, MMP24, RAB3A, USP27X, USP51, NAP1L2, ZC3H12B, THOC5, SLC35A2, ZSCAN5B, CACNG2, TM9SF4, ADAMTS5, MBOAT7, TPX2, SPIN3, DOP1B, APMAP, DNAL4, PIM2, GDAP1L1, PEX26, DGCR2
Column: elife-70779-fig8-data2.xlsx-Raw_enrichment_results-Unnamed_2729
Caption: of the adjusted p-value of each term. See also Figure 8—source data 1 and **Figure 8—source data 2**  Enrichment results of the genes in the consensus module (colored ‘turquoise’)

Genes (29): PDE4C, GRIPAP1, AR, NPTXR, XKR7, ZC3H7B, IFNAR1, FTSJ1, LILRB5, SLC16A2, CLCN5, TUBA8, ZXDB, CLTCL1, UQCC1, NIPSNAP1, ENTPD6, FITM2, IDS, HEMK2, OTUD5, HNRNPL, KCTD17, ZSCAN5A, UBQLN2, KIF3B, BRCC3, CHAF1B, TMEM191C
Column: elife-70779-fig8-data2.xlsx-Raw_enrichment_results-Unnamed_2730
Caption: of the adjusted p-value of each term. See also Figure 8—source data 1 and **Figure 8—source data 2**  Enrichment results of the genes in the consensus module (colored ‘turquoise’)

Genes (29): ZNF582, SSBP4, KCND1, TMPRSS6, NUDT10, SPIN3, SEPTIN5, PORCN, TM9SF4, TTPAL, SPAG4, PJA1, ARHGEF9, PYGB, C20orf203, NF2, DNAJC28, TEF, RLIM, RWDD2B, TMEM191B, TMEM185A, UBE2L3, SIM2, LENG9, CBX6, RAB39B, TFE3, RINL
Column: elife-70779-fig8-data2.xlsx-Raw_enrichment_results-Unnamed_2731
Caption: of the adjusted p-value of each term. See also Figure 8—source data 1 and **Figure 8—source data 2**  Enrichment results of the genes in the consensus module (colored ‘turquoise’)

Genes (29): CCDC120, GRIPAP1, AMER1, CBX7, HLCS, RBM12, DNMT3B, YPEL1, GNB1L, DGCR6, ELFN2, ZNF667, FBXO27, CCT8, NLRP2, GINS1, SPIN2B, SPRY3, CSDC2, HSFX1, GART, NEXMIF, ELL, NUDT11, NALF2, SERINC3, KIF3B, CABP7, EBP
Column: elife-70779-fig8-data2.xlsx-Raw_enrichment_results-Unnamed_2732
Caption: of the adjusted p-value of each term. See also Figure 8—source data 1 and **Figure 8—source data 2**  Enrichment results of the genes in the consensus module (colored ‘turquoise’)

Genes (29): RTL10, CCDC157, REX1BD, MAPK1, MAGEE1, SLC5A3, NECAB3, DLG3, DESI1, GRIK1, PKIG, DYRK1A, MAMLD1, PDXP, ZFP28, TFE3, C20orf203, DGCR2, ZC4H2, PHF20, GSPT2, SYNGR1, FAAH2, WDR45, ZFY, LRFN1, GP6, TBC1D25, NANP
Column: elife-70779-fig8-data2.xlsx-Raw_enrichment_results-Unnamed_2733
Caption: of the adjusted p-value of each term. See also Figure 8—source data 1 and **Figure 8—source data 2**  Enrichment results of the genes in the consensus module (colored ‘turquoise’)

Genes (29): ATRX, ZMYM3, TIMM50, AR, KCNK15, PPM1F, SYP, TMEM59L, DLGAP4, PCSK1N, MGAT3, ZXDB, KCNE2, MEI1, CCDC120, CD99L2, DNMT3B, MAGED1, WDR45, MAP1LC3A, CLTCL1, TPX2, TIAM1, RDH13, ARVCF, RNF215, GCAT, B3GALT5, ZNF470
Column: elife-70779-fig8-data2.xlsx-Raw_enrichment_results-Unnamed_2734
Caption: of the adjusted p-value of each term. See also Figure 8—source data 1 and **Figure 8—source data 2**  Enrichment results of the genes in the consensus module (colored ‘turquoise’)

Genes (30): HUNK, NECAB3, PGK1, CACNA1F, GGT7, PJA1, MAGED4B, SEC14L4, SLC35A2, IGSF5, XKR7, RIMS4, EPS8L1, NDRG3, MAGIX, ZNF280B, CHAF1B, SELENOV, TANGO2, NONO, WDR45, ZNF835, MIEF1, UTY, KLHL26, GALR3, SEPTIN5, SREBF2, ARHGEF9, GABRQ
Column: elife-70779-fig8-data2.xlsx-Raw_enrichment_results-Unnamed_2735
Caption: of the adjusted p-value of each term. See also Figure 8—source data 1 and **Figure 8—source data 2**  Enrichment results of the genes in the consensus module (colored ‘turquoise’)

Genes (30): PPP1R3F, DSN1, PCP4, NHSL2, MAP1LC3A, MAGIX, SYP, NSDHL, SIM2, SLC35E4, TM9SF4, RPS6KA6, ANKRD54, YWHAB, FAM156A, CCDC188, AMER1, CRTC1, NALF2, GSS, PPP1R12C, TMSB4Y, MIS18A, GNAZ, PIM2, CACNA1I, TNFRSF13C, GNB1L, PEG3, EID2B
Column: elife-70779-fig8-data2.xlsx-Raw_enrichment_results-Unnamed_2736
Caption: of the adjusted p-value of each term. See also Figure 8—source data 1 and **Figure 8—source data 2**  Enrichment results of the genes in the consensus module (colored ‘turquoise’)

Paper: PMC9005191 (part 156 of 167)
